Paper: PMC8529165
Source: Rummagene, which extracts columns of genes from supplementary tables. Genes are given as human symbols even where the study used another organism, and not in the table's order.

Column: Table_2.xlsx-Supplementary_Table_5-Gene_Symbol
Caption: the variation databases [ClinVar, HGMD and Online Mendelian Inheritance in Man (OMIM)] and literature (**Supplementary Table 8**)  Likely pathogenic variants of WES  Click here for additional data file
Genes (111): COL4A5, P2RX2, CCDC50, COL1A2, COL4A4, USH1C, SLC26A4, CEACAM16, GSDME, WFS1, PCDH15, DIABLO, OPA1, ESPN, LOXHD1, ESRRB, EDNRB, TMPRSS3, TJP2, STRC, PTPRR, CHD7, ADGRV1, PTPRQ, COL2A1, GRXCR1, SIX5, FOXI1, GATA3, PCDH9, COCH, TNC, COL9A2, POU3F4, TMEM126A, TMC1, NF2, HGF, BSND, KRT9, USH2A, HARS1, COL1A1, MARVELD2, GJB3, OTOG, CLRN1, TCIRG1, FXN, HMX1, WHRN, PNPT1, LAMA3, POLR1D, SEC23A, RPGR, PDZD7, COL4A3, SERPINB6, MYO6, PAX3, IL13, MYO1A, COL9A1, LARS2, MYO7A, OTOF, MYO3A, KARS1, TRMU, TRIOBP, PMP22, CDH23, KCNQ1, ACTG1, TECTA, MYH9, DIAPH3, SLC19A2, FREM1, SALL1, DSPP, MYH14, ILDR1, NELL2, COL11A1, MYO1E, OTOGL, FGFR3, EYA1, GRHL2, MYO15A, ALX3, TMPRSS4, SEMA3E, COL11A2, NDRG1, NEFL, TCOF1, HSD17B4, GLYAT, GJB2, SLC17A8, OTOA, SOX10, KCNQ4, SALL4, ELMOD3, PROKR2, COL4A6, TMIE

Column: Table_2.xlsx-Supplementary_Table_6-Gene_Symbol
Genes (5): USH2A, OTOF, FOXI1, ADGRV1, MYH14

Column: Table_2.xlsx-Supplementary_Table_7-Gene
Genes (635): SAP30BP, ZFHX2, NFKBIZ, OR10H1, CRYBG2, USP32, KRTAP1-3, KRABD2, OR2T35, CRLF1, MYO9B, TXNDC2, GRM6, MAP1LC3B2, MUC21, SORL1, MALRD1, MRTFB, FRAS1, IQSEC1, TMEM221, ZNF696, CHIT1, ARAP1, PIEZO2, OXA1L, LRCH2, INSR, TNRC18, CALML5, MAML2, APC, MYH13, SPG7, L3MBTL2, MECP2, SVEP1, LRRIQ3, SYCN, PITPNM1, PNMA1, SECISBP2L, SLC7A4, CPEB2, MADCAM1, TENT5A, KAT2B, PRDM15, HLA-DQA1, OR4C5, JAKMIP1, TPK1, ADCYAP1R1, CYP1A1, FOXD4L5, DOCK7, LRRC74B, AR, PMFBP1, MED15, CACNA1D, PLIN5, CMYA5, EGR1, DHX37, HRNR, ITGB5, ZNF318, OTOF, DCAF15, TBC1D9B, GGT1, MARCHF11, STK11IP, ATG2B, KMT5A, SUPT20HL1, IGFN1, FAM90A1, SH2D5, TMEM168, GSTA5, FREM1, NACA, CYP4F2, NOVA2, DSPP, SHC2, USP34, IFT20, RTN4, KRTAP4-5, RBMX2, RAI1, NKX1-1, CHUK, DRC11, OBSCN, SUN3, TMUB1, ARHGAP26, NCOA3, FAT3, ANKRD36C, FAM186A, DYRK4, COASY, ESYT2, PLEKHN1, TPSAB1, HLA-DRB1, DGLUCY, BPTF, STOML3, POTEG, FBLN7, SAPCD2, SUN1, ANKRD22, NLRP13, OR2T2, HYKK, HIPK1, SPC24, IGSF3, CANT1, FLVCR2, VCX3B, POU3F3, CCDC66, ST3GAL6, TGS1, IRF5, ITPR3, CEL, MAGI1, CILP, ZSCAN10, RLIM, CCDC88B, TBC1D16, SIK3, ZNF256, MAP4K3, SLC9B1, CD79B, PCDH12, EP300, CROCC, TIMCC, FAM20C, PCDHB13, PDIA4, KRTAP5-5, ULK2, PRSS3, CKAP4, TMEM54, TIMM44, ATOSB, SDHA, ATXN3, DNAH9, ESPN, FDFT1, ZFYVE26, SPATC1, SPG11, FADS6, MRPL2, ASCL1, ZIK1, LFNG, GALNT12, RAPH1, CFAP251, FASTKD1, SCRIB, FAM216B, MARK4, KCNN3, MUC6, SLC7A1, NFKBID, SIRPB1, VEPH1, ZNF79, FLG, PON3, POTED, MTHFSD, RND1, POTEF, MYH14, HOXA4, USH2A, SMARCA2, IQSEC3, PLA2G1B, TSPAN17, GAP43, SLC1A5, FOXC1, DGKQ, FRG1, ADGRA2, USF3, VCX, DLGAP2, SSTR3, PABPN1L, NPIPB15, GGTLC2, ZNF888, SBNO2, CAPN14, LTK, PPP4R1, MUC12, GPRIN2, KRTAP5-3, ST6GALNAC3, PLIN4, NEU2, ANKRD36B, POTEI, ACSL5, TAMM41, RNF213, RSU1, SCARF2, ABL1, BAIAP2L2, OR52A5, CNOT2, PDCD1LG2, JADE3, OTOA, KRTAP5-8, IL2RG, COL27A1, IMP4, HCLS1, LNP1, PGM1, RANBP3L, EML6, ZNF326, SEC22A, ZNF727, ACSBG2, AARS1, C16orf54, CACNA1H, CFAP65, ZDHHC11B, QRICH2, GOLGA8K, SARM1, LYSMD4, GSDMD, ZFHX3, NR5A2, NOTCH4, ADRA1D, OTUD3, SLC35G5, SLC16A13, AKAP6, HRCT1, TOR1AIP1, USP17L10, WNK4, SLC6A6, FAM111A, TSC1, GABRP, ASMTL, PLEKHG6, PAPSS2, GCC2, FER1L5, DYM, ABRAXAS1, RBM28, HIF1A, FUT1, FBXW8, SLC25A52, FBXO47, RPL14, ADGRV1, PKDREJ, ALPG, HES3, PABPC3, PLCL2, HLA-DQB2, NT5C3B, SPATA31C1, SEMA5B, A2ML1, ZNF600, SZT2, HLA-DOA, SMG7, KLHL31, FRG2B, TPRKB, ACACB, NOSTRIN, ARL6IP6, ALK, MUC1, RPS6KA5, WASHC2C, CIROZ, TTLL5, AHNAK, MUC3A, PCDHB14, ST8SIA2, GPATCH11, NBEAL1, IPO9, CD300LG, JMJD1C, CRYBG3, IFNG, PECR, FABP7, CFTR, CD33, MICAL2, TTN, ZNF460, ADAM19, TBC1D17, BTBD8, PLEKHG1, PPP1R18, CLSPN, IL12RB2, CR2, ZNF268, VWA5B1, ILK, IGFBPL1, ADAMTS14, SYN2, TMEM238, DEFB118, DMXL2, SHKBP1, ZNF598, TBC1D2B, PTX4, AHNAK2, PBK, CTDSP2, SLFN13, OR8D4, ADNP, NRXN1, QSER1, PLPBP, GOLGA6L2, PCLO, MADD, KRT4, MUC4, FAM162B, RNF128, ANGPTL5, ZZEF1, NAV2, LAMC1, IGSF10, DDX60, GARIN5B, FOXQ1, NRDE2, GPAT2, ISG20, APOB, SULF1, PPP2R2B, ACIN1, MEX3C, BAIAP2L1, KMT2C, NEFH, CD36, FOXI1, PSTPIP1, IFNL4, SPATA31A3, OSBP2, CYS1, LCP2, USP16, HTRA1, PLEKHO1, NCOA7, HYDIN, RUSC2, KRT6A, SLC9C1, DDX20, RSPH3, UGT3A2, ARL9, DUOX2, PLXNB3, ZNF786, HDC, CATSPERT, CAMTA1, ATP2C2, FOXD1, ZCCHC2, ZNF784, RRBP1, SFTPB, MTO1, C2orf72, SKA3, PSPH, TRPV6, PTPN14, CDC27, SLFN11, PSG3, COL22A1, IVL, MTUS1, KRTAP9-2, VCX3A, ZMYND10, ANKRD36, NUTM2F, SYNJ2, OR2T3, PRR11, TRIM64B, PPIC, SPSB2, IGFBP2, RP1L1, ADAMTSL2, GALNS, HLA-C, CCR7, OR2T8, NCOR2, SOX4, CTBP2, NPIPA5, KMT5C, DEFB132, COL16A1, KIF26B, HOXB1, CYB5B, OR11H1, SELE, USP6, WDR33, HLA-DQA2, RINT1, ZNF316, DCAF8L2, NEB, IL36B, VWF, SPATA21, LTBP1, SFRP2, NCF1, FASTKD2, HPX, ITGAD, TRIM69, MUC5B, RBM47, LAMA5, SEPTIN10, VRK2, PIEZO1, ZNF717, EXOC2, IRX6, FANCD2, NLRP7, SORBS2, MPRIP, AHR, ANO1, NLRP14, PLOD1, MAP10, PABIR2, PANX3, OR2T29, ATRN, AQP7, OR13C3, RNF2, KRTAP9-1, NIF3L1, LGALS14, SLC14A2, OR1Q1, SAV1, CCDC177, JARID2, CAPRIN2, ANAPC1, SLC7A13, IFT56, DSCAM, HEG1, NCAN, CR1, SPP1, ATAD2, WDR27, C4BPA, PSIP1, TTC6, C10orf71, ZFP64, SACK1C, SLC16A5, ZSCAN5A, CLBA1, PRDM9, ZNF831, BNIP3, CLUH, MSS51, ADAM33, RSPH6A, MARVELD3, CACNA1A, RYR2, AOX1, PLA2G6, SFXN4, VWA8, NOS1, IARS1, BAZ1A, SPEN, CCDC185, SLC38A4, CENPP, GGT5, CATSPERQ, TNXB, GPS1, NDRG4, KRTAP5-10, VCF2, DBT, OTUD7A, TLX3, LRRC37A3, RAB11FIP4, ADRA2B, CEP192, ABCF3, SPDYE5, WASHC5, KCNC3, HLA-DRB5, SLIT3, FNDC3B, NMB, IL1B, AK2, ZIC5, CCDC40, BBS2, MCF2L, NUBP2, SHANK2, SH3BP4, LOC102724197, KDM6B, TRAK1, GOLGA6B, SRPRA, ATXN7, APLP2, RLF, SYNPO, KRTAP5-7, SH3PXD2B, ARSD, MAGEC3, ZNF141, MUC16, OTOL1, NHSL3, TDO2, ITGAX, ATXN1, SPATA31H1, FOXI3, CNTRL, XKR3, DENND4B, GIGYF2, OR11G2, LRP2, TMEM247, KRTAP9-9, PRUNE2, PHF2, OR4S1, MNT, ADAMTS7, MYO3B, AFF2, PRG4, ATN1, BRD4, HMGA2, PCDH15, CRMP1, CENPV, IKZF4, NES, GOLPH3L

Column: Table_2.xlsx-Supplementary_Table_8-Gene
Genes (5): USH2A, CD36, FLG, OTOF, MYH14

Column: Table_1.docx-0-ACTG1
Caption: a consistent allelic pattern; therefore, the twin boys were concluded to be monozygotic (identical) (**Supplementary Table 4**)  STR analysis of the affected twin brothers (II-3 and II-4)  Click here for additional data file
Genes (22): GPSM2, PTPRR, OTOA, SMAD4, TMPRSS3, SERPINB6, LOXHD1, POU3F4, COL4A5, HOXA2, TCOF1, COL11A1, TYR, GATA3, PJVK, KCNQ1, MYO7A, FGF8, EDNRB, CEACAM16, PCDH15, MYH14

Column: Table_1.docx-0-ADGRV1
Genes (22): POU4F3, DIABLO, SMPX, TMPRSS4, GIPC3, COL11A2, KCNQ4, OTOF, MYH9, LRTOMT, RDX, FGFR1, TECTA, GRHL2, ELMOD3, NDP, SIX1, HSD17B4, USH1C, COL4A6, CHD7, PCDH9

Column: Table_1.docx-0-ALX3
Genes (22): RPGR, PDZD7, CIB2, FGFR3, COL9A1, MARVELD2, KITLG, USH1G, TIMM8A, NDRG1, SNAI2, IL13, OTOG, GJB1, GRXCR1, TNC, PROK2, SIX5, ESPN, DIAPH1, COL1A1, MYO15A

Column: Table_1.docx-0-BSND
Genes (21): KRT9, ESRRB, HARS1, USH2A, MYO1A, SALL1, NEFL, PMP22, DIAPH3, SOX10, GJB2, ILDR1, SLC17A8, PROKR2, OTOGL, TPRN, COL1A2, TJP2, CLDN14, COL9A2, FLNA

Column: Table_1.docx-0-CABP2
Genes (22): PRPS1, LAMA3, NELL2, SALL4, P2RX2, CRYM, MITF, PNPT1, TRIOBP, HARS2, SLC19A2, CLPP, STRC, FOXI1, WFS1, TMC1, DSPP, KARS1, EYA1, GJB3, MYO1E, COL2A1

Column: Table_1.docx-0-CCDC50
Genes (21): FREM1, TMEM126A, EYA4, LARS2, TBC1D24, GJB6, KCNE1, GSDME, CLRN1, MYO3A, ECM1, PTPN11, MPZ, TRMU, NF2, SEC23A, POLR1C, HGF, COL4A3, PABPN1, SLC26A4

Column: Table_1.docx-0-CDH23
Genes (21): GLYAT, POLR1D, FGF3, SLC26A5, COCH, SEMA3E, TSPEAR, TCIRG1, EDN3, FXN, KCNJ10, PTPRQ, WHRN, TMIE, OPA1, MSRB3, HMX1, MYO6, COL4A4, LHFPL5, PAX3
